Paper: PMC11534152
Gene lists read by software from the paper's tables and supplementary files (Rummagene). Names were converted to human gene symbols, whatever the organism studied; row order is not kept.

Column: v1.xml-Table_1-Unnamed_0
Genes (29): ACTB, ACTL6A, ACTL6B, ARID1A, ARID1B, ARID2, BCL7A, BCL7B, BCL7C, BICRA, BICRAL, BRD7, BRD9, DPF1, DPF2, DPF3, PBRM1, PHF10, SMARCA2, SMARCA4, SMARCB1, SMARCC1, SMARCC2, SMARCD1, SMARCD2, SMARCD3, SMARCE1, SS18, SS18L1

Column: v1.xml-Table_1-Unnamed_1
Genes (16): ACTL6A, ACTL6B, ARID1B, ARID2, BICRA, BICRAL, DPF2, DPF3, PBRM1, PHF10, SMARCC1, SMARCC2, SMARCD1, SMARCD2, SMARCD3, SMARCE1

Column: v1.xml-Table_2-SWI_SNF_mutation
Genes (13): ARID1A, ATR, DCAF5, EZH2, GCLC, HDAC6, HDAC9, KDM1A, KDM2B, PBRM1, SMARCA2, SMARCA4, SMARCB1
